Paper: PMC8604337
Gene lists read by software from the paper's tables and supplementary files (Rummagene). Names were converted to human gene symbols, whatever the organism studied; row order is not kept.

Column: pgen.1009868.s006.xlsx-Fig_S2C-D_Table_S3-Unnamed_3
Caption: readers and modifiers (e.g., CBX3) constituting the main hits (S2C and S2D Fig and **S3 Table**)  Network map and clustering of common interactors to FLAG-H3.3WT and FLAG-H3.3K27M.Related to S2C and S2D Fig.(XLSX)  Click here for additional data file
Genes (187): ACLY, ACTA1, ACTB, ACTBL2, ALDOA, ARCN1, ARG1, CBX3, CCT2, CCT3, CCT4, CCT8, CDK11A, CDK11B, CFL1, COPB2, COPG1, CPSF2, CSNK2A1, CSNK2B, CTSD, DAXX, DDB1, DDX17, DDX21, DEK, DHX38, DHX9, EEF1B2, EEF1D, EEF1G, EIF1AX, EIF3A, EIF3B, EIF3C, EIF3CL, EIF3G, EIF3I, EIF4A1, EWSR1, FGF2, G6PD, GLUD1, GNB1, GNB2, GNB3, GNB4, GOT1, GPI, GSPT1, GSTP1, H1-5, H2AZ1, H2AZ2, H2BC12, H2BC12L, H3-3A, H4C6, HADHA, HADHB, HBA2, HMGA1, HMGA2, HNRNPC, HNRNPF, HNRNPH1, HNRNPK, HSPA5, HSPA8, HSPA9, HSPD1, ILF2, IQGAP1, KHDRBS1, KPNA2, LDHA, LGALS1, LMNA, MAP3K7, MATR3, MDH2, MORF4L2, NACA, NONO, NUDT21, PDIA6, PFN1, PGAM1, PPIA, PPIB, PPP2CA, PPP2R5C, PRDX6, PSMA2, PSMA5, RAB1B, RAB8A, RALY, RAP1A, RAP1B, RPL10, RPL11, RPL12, RPL13, RPL13A, RPL14, RPL15, RPL17, RPL18, RPL19, RPL22, RPL23, RPL23A, RPL24, RPL26, RPL26L1, RPL27, RPL27A, RPL28, RPL29, RPL3, RPL31, RPL34, RPL35, RPL4, RPL5, RPL6, RPL7A, RPL8, RPL9, RPLP0, RPS10, RPS11, RPS12, RPS13, RPS14, RPS15, RPS15A, RPS17, RPS19, RPS2, RPS20, RPS24, RPS26, RPS27, RPS27A, RPS28, RPS29, RPS3, RPS4X, RPS5, RPS6, RPS8, RPS9, RUVBL1, S100A7, SEPTIN14, SEPTIN7, SFPQ, SNRPB, SNRPB2, SNRPD1, SNRPD2, SNRPF, SPIN1, SPINDOC, SRP14, SRRT, SRSF3, TALDO1, TLN1, TMSB4X, TPI1, TPM1, TPM2, TPM4, TRIM21, UBA52, UBB, UBC, USP15, WDR1, XRCC5, XRCC6, YWHAB, YWHAE, YWHAH

Column: pgen.1009868.s008.xlsx-Figure_2E-F_Table_S5-Unnamed_3
Caption: on the eluted protein fractions to identify H3.3 interactors (Figs 2 and S2 and S2–**S5**)  Network map and clustering of enriched and specific interactors to FLAG-H3.3WT.Related to Fig 2E and 2F.(XLSX)  Click here for additional data file
Genes (144): ACTN3, ALB, ANP32A, ANXA1, ANXA2, APOA2, ARL8B, ARPC4, ATP5F1B, AZGP1, B2M, BCAP31, BPIFB2, BSG, C3, CALU, CANX, CAPN2, CASP14, CASP8, CAT, CCT5, CCT7, CD44, CKAP2, CLU, COL1A1, CRISP3, CYB5R3, DAD1, DDOST, DDX46, DDX56, DEFA1B, DEFA3, DHX15, DNAJA1, DSC1, DSG1, DSP, EIF2S1, EIF2S2, ERCC6L, FABP5, FAU, FLG, FLG2, FLNA, FLNB, FLNC, GAPDHS, GBA1, GSPT2, H1-10, H3-5, H3C12, H3C13, HBB, HBD, HP, HRNR, HSP90AA1, HSPA4, HSPB1, ITGB1, JUP, KPNB1, LCN2, LTF, LYZ, MOB1A, MOB1B, MPO, MRPL33, MT-ATP6, MYH9, NEB, NME1, NME1-NME2, PCBP1, PCBP2, PIGR, PIP, PPP2CB, PPP2R1A, PPP2R5E, PRDX1, PRDX2, PRPF31, PSMA1, PSMB1, PSMB5, PSMB6, PSMD1, RAB11A, RAB11B, RAB18, RAB2A, RAB2B, RAB5C, RALA, RPL10A, RPL18A, RPL21, RPL22L1, RPL35A, RPL36A, RPL36AL, RPL37A, RPL7, RPLP1, RPN1, RPN2, RPS16, RPS18, RPS23, RPS25, RPS3A, RSL1D1, SCARB2, SEC61A1, SEC61B, SERPINB3, SERPINB4, SFN, STK38, STK38L, SURF4, TF, TLN2, TMED10, TOP1, TOP2A, TOP2B, TUBA1A, TUBB3, TUFM, TXN, VCL, VIM, YBX1, YWHAG, YWHAQ, YWHAZ

Column: pgen.1009868.s007.xlsx-Figure_2C-D_Table_S4-Unnamed_3
Caption: We subsequently analyzed the H3.3WT and H3.3K27M unique/enriched interactions (Fig 2C–2F and **S4**)  Network map and clustering of enriched and specific interactors to FLAG-H3.3K27M.Related to Fig 2C and 2D.(XLSX)  Click here for additional data file
Genes (133): ABCF1, ACTG1, ACTN1, ACTN4, ACTR3, ALYREF, ARF1, ARF3, ARF5, ASF1A, ASF1B, BRIX1, CALR, CAP1, CAPNS1, CAPZB, CCT6A, COG1, COPG2, COPS4, CYP2B6, DDX5, EEF1A1, EEF2, EIF2S3, EIF3L, EIF4A2, EIF4B, EIF5, EIF5A, ENO1, EPHX1, EZR, FBL, FUS, GANAB, GAPDH, GDI2, H1-3, H1-4, H2AC12, H2AC13, H2AC14, H2AC18, H2AC20, H2AC21, H2AC25, H2AC6, H2AC7, H2AC8, H2AJ, H2BC11, H2BC13, H2BC14, H2BC15, H2BC17, H2BC18, H2BC21, H2BC3, H2BC5, H2BC9, HMGB1, HNRNPA0, HNRNPA1, HNRNPA2B1, HNRNPA3, HNRNPAB, HNRNPD, HNRNPL, HNRNPR, HNRNPU, HNRNPUL1, HSP90AB1, HSP90B1, HSPA1L, HSPH1, ILF3, KIF5B, MACROH2A1, MCM2, MCM3, MCM4, MCM5, MCM6, MCM7, MFAP1, MSN, NAP1L1, NASP, NPM1, NUCLEOLIN, OLA1, P4HB, PABPC1, PCNA, PFN2, PKM, PPIL4, PRMT5, PRPS1, PSMA6, PSMA8, PSMB3, RAB1A, RACK1, RAN, RBBP4, RBBP7, RPL10L, RPS7, RPSA, S100A11, SEPTIN6, SEPTIN9, SNRPD3, SNRPE, SNRPN, SRSF1, SSRP1, STIP1, STRAP, SUPT16H, SUPT6H, SYNCRIP, TAB2, TAF15, TCP1, TFRC, TKT, TUBA1B, TUBA1C, UBE2N, VCP
